Paper: PMC13650985
Gene lists read by software from the paper's tables and supplementary files (Rummagene). Names were converted to human gene symbols, whatever the organism studied; row order is not kept.

Column: Table3.xlsx-Table_S3-Gene_1
Genes (13): ACTG2, CCL21, CD74, CEACAM5, COL1A1, DES, FABP4, GREM1, PIGR, S100A9, STAB1, VIM, VIP

Column: Table3.xlsx-Table_S3-Gene_2
Genes (13): CD163, COL1A2, EPAS1, FABP1, GREM2, MMRN1, MUC12, MYH11, S100A8, SCD, TAGLN, TMSB4X, UCHL1

Column: Table3.xlsx-Table_S3-Gene_3
Genes (16): ACTA2, ACTG2, CCL19, CCN2, COL1A1, COL3A1, GAL, GPX3, JCHAIN, MT-CO3, MYH11, PIGR, RNASE1, SLC26A3, TAGLN, VIM

Column: Table3.xlsx-Table_S3-Gene_4
Genes (15): ADIRF, COL3A1, DES, EVL, FABP1, LGALS4, LYVE1, MGP, MMP2, MYH11, PCSK1N, PHGR1, TAGLN, TPM2, TXNDC5

Column: Table3.xlsx-Table_S3-Gene_5
Genes (16): AEBP1, AGR2, CLU, COL1A2, CXCL14, DCN, F13A1, G0S2, LYVE1, MS4A1, MYL9, PHGR1, PIGR, TPM2, VIM, VWF

Column: Table3.xlsx-Table_S3-Gene_6
Genes (15): A2M, ACTG2, CD36, CNN1, COL6A3, CORO1A, LYZ, MGP, MMP2, MT-CO2, MYL9, SCG2, SLC26A3, TMSB4X, TNXB

Column: Table3.xlsx-Table_S3-Gene_7
Genes (12): ADIRF, C1QA, CD37, CEACAM7, CSRP1, EPCAM, IGFBP5, LGI4, NOTCH3, TMSB4X, TPM1, TPPP3

Column: Table3.xlsx-Table_S3-Gene_8
Genes (15): C1QC, CSRP1, DES, EGR1, EPCAM, FCGBP, LCP1, LGALS4, LPL, MGP, SAT1, SPARC, TMSB4X, TNXB, VIM

Column: Table3.xlsx-Table_S3-Gene_9
Genes (14): APOE, CCDC80, CXCR4, DKK3, FXYD3, ITGAX, MGP, MYLK, PLTP, S100B, SFRP2, TMSB10, TPM1, TPM2

Column: Table3.xlsx-Table_S3-Gene_10
Genes (14): C1QB, C3, CFD, CLCA1, CLDN5, CNN1, COL3A1, CXCL8, MYL9, MYLK, PHGR1, STMN2, TNXB, TSPAN8

Column: Table3.xlsx-Table_S3-Gene_11
Genes (14): ARHGEF1, C3, CALD1, IGFBP7, MS4A6A, MT-CO2, MZB1, PLIN1, PTGDS, SELENOP, SYNPO2, TSPAN8, TUBB2B, VIM

Column: Table3.xlsx-Table_S3-Gene_12
Genes (18): ACTB, C1R, CCN2, CD14, CLEC2D, CXCL12, HBA2, LMOD1, MYLK, OLFM4, PTGDS, SAT1, SFRP2, SNCG, STARD10, TMSB4X, TPM1, XBP1

Column: Table3.xlsx-Table_S3-Gene_13
Genes (15): ADAMTS1, APOE, C1QC, CALD1, CCN1, CEACAM6, CNN1, DCN, FABP1, LGMN, MUC5B, PROX1, SPI1, SYNPO2, VIM

Column: Table3.xlsx-Table_S3-Gene_14
Genes (17): ACTA2, CCL19, CFD, EGFL7, FBLN1, G0S2, KRT8, MT-ND4, MUC12, MYL6, MYL9, NRXN1, S100B, SOCS3, SPARC, SYNM, TMSB10

Column: Table3.xlsx-Table_S3-Gene_15
Genes (18): ACTB, CCDC80, CCN1, CD74, CEACAM7, CFD, CLU, COL3A1, ETS1, MGP, MUC12, MYH11, NR4A1, PHGR1, SFRP2, SYNM, THY1, TSPAN1

Column: Table3.xlsx-Table_S3-Gene_16
Genes (18): ACTB, C1S, C3, CCDC80, CFD, CRYAB, CXCL13, DEPP1, DSTN, GLUL, HAND2, LYZ, MT-CO3, MT-ND1, PPP1R12B, SELENBP1, SFRP2, SLC40A1

Column: Table3.xlsx-Table_S3-Gene_17
Genes (17): AKNA, CALB2, CCDC80, CD74, CEACAM5, COL6A2, EPCAM, FLNA, KRT20, MT-CYB, PECAM1, PLEK, PPP1R12B, PRIMA1, SFRP2, THBS1, TNXB

Column: Table3.xlsx-Table_S3-Gene_18
Genes (16): CCN1, CLU, COL14A1, COL1A2, DCN, ELF3, FBLN1, FCGBP, JCHAIN, LMOD1, LUM, SCGN, SCN7A, TMSB4X, TNS1, ZFP36

Column: Table3.xlsx-Table_S3-Gene_19
Genes (18): ADH1B, APOE, CD24, COL1A1, CTSB, FLNA, GREM1, IKZF1, LGALS1, LMOD1, MGP, MMP2, PALLD, PI3, SELENOP, SYNM, TNXB, TSPAN8

Column: Table3.xlsx-Table_S3-Gene_20
Genes (17): ADM, C1R, C3, CCL14, CD74, CLCA4, COL14A1, DSTN, F3, LAPTM5, LEFTY1, PALLD, PPFIBP1, PRPH, SPARC, SYNM, THBS2

Column: Table3.xlsx-Table_S3-Gene_21
Genes (16): ACTA2, B2M, COL6A1, CSF3R, DUSP1, EGFL7, FBN1, GUCA2A, MT-ND6, MYL6, OLFM1, RHOB, SAT1, SFRP1, UBA52, VIM

Column: Table3.xlsx-Table_S3-Gene_22
Genes (15): ACTA2, AGR2, C1QA, CLDN7, COL14A1, COL3A1, CSRP1, ECSCR, GAS7, H3-3A, KLF2, LMOD1, LTB, RHOB, ZFP36

Column: Table3.xlsx-Table_S3-Gene_23
Genes (16): C1S, CCN2, CD74, CRYAB, CXCL14, FBLN1, FBN1, GCNT3, LENG8, MMP2, MYLK, NXPE1, PSAP, SMTN, SYNPO2, TNS1

Column: Table3.xlsx-Table_S3-Gene_24
Genes (15): APOE, ATP2B4, BCAM, FLNA, GAS7, GREM1, LGALS3, MGP, MMP1, MRC1, MT-ND4L, MXRA7, RRBP1, SLC26A2, TMSB10

Column: Table3.xlsx-Table_S3-Gene_25
Genes (15): ADAMTS1, APOE, C7, CD53, COL1A2, COL6A2, GREM1, KRT8, MAB21L2, PMP22, PPP1R1B, PTGDS, SPON2, TGFBR2, TMEM54

Column: Table3.xlsx-Table_S3-Gene_26
Genes (16): AHNAK, CARTPT, CKB, COL1A2, CXCL12, FXYD3, LIMS2, LUM, MS4A7, MT-ND2, MUC13, PALLD, SELENOM, SPARCL1, STARD10, VIM

Column: Table3.xlsx-Table_S3-Gene_27
Genes (14): ATP2B4, C1QB, CD248, CD44, COL1A1, DSTN, HBB, KRT8, LGALS1, LGALS4, MAF, MAL, MAP1B, SMTN

Column: Table3.xlsx-Table_S3-Gene_28
Genes (15): ACTG2, COL1A1, COL6A1, CSF1R, FBLN2, FTH1, KRT8, LENG8, LSP1, MCAM, PGM5, PRNP, PTGDS, SNCA, TNS1

Column: Table3.xlsx-Table_S3-Gene_29
Genes (16): CHRNA3, COL14A1, CPE, LGALS1, MMP14, MT-ATP6, MT-CO2, OAZ1, PDK4, PI16, SELENOW, SORBS1, TNC, TPM1, TSPAN3, TXNDC5

Column: Table3.xlsx-Table_S3-Gene_30
Genes (15): ABCB5, CLCA1, CRABP1, CXCL12, ENG, EPCAM, FOS, FXYD6, ITM2C, LGALS1, LMOD1, MT-ND3, PPP1R12B, SPON2, TRIM22
